Paper: PMC11693537
Source: Rummagene, which extracts columns of genes from supplementary tables. Genes are given as human symbols even where the study used another organism, and not in the table's order.

Column: CPR-58-e13743-s003.xlsx-Sheet1-Table_S5_Gene_signatures_curated_form_literature_in_this_study
Genes (15): ANGPT1 ANGPT2 CDH5 CXCL5 CXCL8 CXCR2 FLT1 KDR PDGFC PGF TEK VEGFA VEGFB VEGFC VWF

Column: CPR-58-e13743-s003.xlsx-Sheet1-Unnamed_1
Genes (200): ACKR3 ADM ADORA2B AK4 AKAP12 ALDOA ALDOB ALDOC AMPD3 ANGPTL4 ANKZF1 ANXA2 ATF3 ATP7A B3GALT6 B4GALNT2 BCAN BCL2 BGN BHLHE40 BNIP3L BRS3 BTG1 CA12 CASP6 CAV1 CAVIN1 CAVIN3 CCN1 CCN2 CCN5 CCNG2 CDKN1A CDKN1B CDKN1C CHST2 CHST3 CITED2 COL5A1 CP CSRP2 CXCR4 DCN DDIT3 DDIT4 DPYSL4 DTNA DUSP1 EDN2 EFNA1 EFNA3 EGFR ENO1 ENO2 ENO3 ERO1A ERRFI1 ETS1 EXT1 F3 FAM162A FBP1 FOS FOSL2 FOXO3 GAA GALK1 GAPDH GAPDHS GBE1 GCK GCNT2 GLRX GPC1 GPC3 GPC4 GPI GRHPR GYS1 HACL2 HAS1 HDLBP HEXA HK1 HK2 HMOX1 HOXB9 HS3ST1 HSPA5 IDS IER3 IGFBP1 IGFBP3 IL6 INHA IRS2 ISG20 JMJD6 JUN KDELR3 KDM3A KIF5A KLF6 KLF7 KLHL24 LALBA LARGE1 LDHA LDHC LOX LXN MAFF MAP3K1 MIF MT1E MT2A MXI1 MYH9 NAGK NCAN NDRG1 NDST1 NDST2 NEDD4L NFIL3 NOCT NR3C1 P4HA1 P4HA2 PAM PCK1 PDGFB PDK1 PDK3 PFKFB3 PFKL PFKP PGAM2 PGF PGK1 PGM1 PGM2 PHKG1 PIM1 PKLR PKP1 PLAC8 PLAUR PLIN2 PNRC1 PPARGC1A PPFIA4 PPP1R15A PPP1R3C PRDX5 PRKCA PYGM RBPJ RORA RRAGD S100A4 SAP30 SCARB1 SDC2 SDC3 SDC4 SELENBP1 SERPINE1 SIAH2 SLC25A1 SLC2A1 SLC2A3 SLC2A5 SLC37A4 SLC6A6 SRPX STBD1 STC1 STC2 SULT2B1 TES TGFB3 TGFBI TGM2 TIPARP TKTL1 TMEM45A TNFAIP3 TPBG TPD52 TPI1 TPST2 UGP2 VEGFA VHL VLDLR WSB1 XPNPEP1 ZFP36 ZNF292

Column: CPR-58-e13743-s003.xlsx-Sheet1-Unnamed_2
Genes (17): CALD1 EGFR FN1 ITGB1 ITGB4 JAG1 NODAL PDGFRB PKN1 RAC1 ROCK1 SORD SRPX2 STAT3 TACSTD2 TGFB1 VIM

Column: CPR-58-e13743-s003.xlsx-Sheet1-Unnamed_3
Genes (54): ACTA2 ACTG2 ANXA5 BGN BMP1 CAMK2N1 CD44 CDH11 CDH2 COL1A1 COL1A2 COL3A1 COL5A2 COL6A2 COPZ2 DCN ECM1 EMP3 ENOPH1 ERG FAP FBN1 FN1 FSTL1 GREM1 HIF1A HTRA1 IGFBP4 INHBA ITGAM LEF1 MCM7 MKI67 MMP1 MMP2 MYH11 MYL9 PCOLCE PDGFRB POSTN PRRX1 S100A4 SDC1 SERPINH1 SNAI2 SPARC SPOCK1 TAGLN TGFBR1 THY1 TNC TNFAIP6 TWIST1 VIM

Column: CPR-58-e13743-s003.xlsx-Sheet1-Unnamed_4
Genes (100): ACKR3 ACTN1 ANXA5 ANXA8L1 APP ARPC1B BMP1 C1S CALU CAV1 CAVIN3 CD63 CD99 CDH13 COL17A1 COL1A1 COL4A2 COL5A2 COPB2 CXCL14 DHRS7 DKK3 DSG2 ECM1 EMP3 ESYT1 EXT2 F3 FHL2 FKBP9 FRMD6 FSTL1 FSTL3 GALNT2 GJA1 GSDME HERPUD1 HTRA1 IGFBP3 IGFBP7 IL32 INHBA ITGA5 ITGA6 ITGB1 ITGB6 LAMA3 LAMB3 LAMC2 LGALS1 LTBP1 MAGED1 MAGED2 MFAP2 MMP1 MMP10 MMP2 MPZL1 MT2A MYH9 NAGK NMRK1 OCIAD2 P3H2 P4HA2 PDLIM7 PDPN PLAU PLOD2 PLOD3 PRSS23 PSAP PSMD2 PTHLH PTK7 RABAC1 SEC13 SEMA3C SERINC1 SERPINE1 SERPINE2 SERPINH1 SLC31A2 SLC38A5 SLC39A14 SLC7A8 STON2 TAGLN TAX1BP3 TGFBI THBS1 TIMP3 TMED9 TNC TNFRSF12A TNFRSF6B TPM1 TPM4 TPST1 VIM

Column: CPR-58-e13743-s003.xlsx-Sheet1-Unnamed_5
Genes (6): CTSB CTSD CTSS MMP7 MMP9 SPARC

Column: CPR-58-e13743-s003.xlsx-Sheet1-Unnamed_6
Genes (22): AQP9 ATF3 BCL2A1 CCL20 CXCL2 CXCL8 DUSP2 EREG G0S2 IL10 IL1B IL1RN IL6 NLRP3 OSM PDE4B PTGS2 PTX3 S100A8 TNF TNFAIP3 TREM1

Column: CPR-58-e13743-s003.xlsx-Sheet1-Unnamed_7
Genes (22): BAG3 CDKN1A CEBPB CITED2 DNAJB1 DNAJB6 FKBP4 FOS HSP90AA1 HSP90AB1 HSPA1A HSPA1B HSPA2 HSPA5 HSPA6 HSPA8 HSPH1 JUN PTGES3 SOD2 UBB UBC

Column: CPR-58-e13743-s003.xlsx-Sheet1-Unnamed_8
Genes (72): AKT1 AKT2 AKT3 ALK ARAF BAD BAK1 BAX BID BRAF CASP3 CASP8 CASP9 CCND1 CDK4 CDK6 CDKN1A CDKN2A CRABP1 CRABP2 CYCS DDB2 E2F1 E2F2 E2F3 EGF EGFR EML4 ERBB2 FHIT FOXO3 GADD45A GADD45B GADD45G GRB2 HRAS JAK3 KRAS MAP2K1 MAP2K2 MAPK1 MAPK3 NRAS PDK1 PIK3CA PIK3CB PIK3CD PIK3R1 PIK3R2 PIK3R3 PLCG1 PLCG2 POLK PRKCA PRKCB PRKCG RAF1 RARB RASSF1 RASSF5 RB1 RXRA RXRB RXRG SOS1 SOS2 STAT3 STAT5A STAT5B STK4 TGFA TP53

Column: CPR-58-e13743-s003.xlsx-Sheet1-Unnamed_9
Genes (125): ACVR1B ANG ANGPT1 ANGPTL4 AREG AXL BEX3 BMP2 BMP6 C3 CCL1 CCL13 CCL16 CCL2 CCL20 CCL24 CCL26 CCL3 CCL3L1 CCL4 CCL5 CCL7 CCL8 CD55 CD9 CSF1 CSF2 CSF2RB CST4 CTNNB1 CTSB CXCL1 CXCL10 CXCL12 CXCL16 CXCL2 CXCL3 CXCL8 CXCR2 DKK1 EDN1 EGF EGFR EREG ESM1 ETS2 FAS FGF1 FGF2 FGF7 GDF15 GEM GMFG HGF HMGB1 ICAM1 ICAM3 IGF1 IGFBP1 IGFBP2 IGFBP3 IGFBP4 IGFBP5 IGFBP6 IGFBP7 IL10 IL13 IL15 IL18 IL1A IL1B IL2 IL32 IL6 IL6ST IL7 INHA IQGAP2 ITGA2 ITPKA JUN KITLG LCP1 MIF MMP1 MMP10 MMP12 MMP13 MMP14 MMP2 MMP3 MMP9 NAP1L4 NRG1 PAPPA PECAM1 PGF PIGF PLAT PLAU PLAUR PTBP1 PTGER2 PTGES RPS6KA5 SCAMP4 SELPLG SEMA3F SERPINB4 SERPINE1 SERPINE2 SPP1 SPX TIMP2 TNF TNFRSF10C TNFRSF11B TNFRSF1A TNFRSF1B TUBGCP2 VEGFA VEGFC VGF WNT16 WNT2

Column: CPR-58-e13743-s003.xlsx-Sheet1-Unnamed_10
Genes (77): ALDH1A3 AOPEP CCN2 CCND1 CD44 CDKN1A CDKN1C CDKN2A CDKN2B CDKN2D CITED2 CLTB COL1A2 CREG1 CRYAB CXCL14 CYP1B1 EIF2S2 ESM1 F3 FILIP1L FN1 GSN GUK1 HBS1L HPS5 HSPA2 HTATIP2 IFI16 IFNG IGFBP1 IGFBP2 IGFBP3 IGFBP4 IGFBP5 IGFBP6 IGFBP7 IGSF3 ING1 IRF5 IRF7 ISG15 MAP1LC3B MAP2K3 MDM2 MMP1 NDN NME2 NRG1 OPTN PEA15 RAB13 RAB31 RAB5B RABGGTA RAC1 RBL2 RGL2 RHOB RRAS S100A11 SERPINB2 SERPINE1 SMPD1 SMURF2 SOD1 SPARC STAT1 TES TFAP2A TGFB1I1 THBS1 TNFAIP2 TNFAIP3 TP53 TSPYL5 VIM

Column: CPR-58-e13743-s003.xlsx-Sheet1-Unnamed_11
Genes (102): A2M ACVRL1 AFAP1L1 BCAM BCL6B BMPR2 CAPNS1 CAV2 CAVIN1 CAVIN3 CD34 CD93 CDH5 COL4A1 COL4A2 COX7A1 CYYR1 DLC1 DLL4 DOCK6 DUSP6 DYSF ECE1 EFNA1 EFNB2 EHD4 ESAM FERMT2 FLT1 FSCN1 FZD4 GALNT18 GJA1 GNAI2 GRB10 HECW2 ICAM2 IGFBP7 IL3RA INSR IPO11 ITGA5 JAG1 JCAD KDR LAMA4 LAMA5 LAMB1 LAMC1 LMO2 LRRC8A LUZP1 MAGI1 MAST4 MECOM MGLL MMRN2 MYCT1 NECTIN2 NES NFIA NHERF2 NID1 NRP1 PCDH12 PEA15 PHACTR2 PLEKHA1 PLEKHG1 PLK2 PLVAP PLXNA2 PLXND1 PNP PODXL PPIC PRSS23 PTPRG RAB13 RGS3 RHOC RHOJ S100A16 SCARF1 SERPINH1 SLC44A2 SPARC STC1 SYNPO TCF4 TGM2 TM4SF18 TMEM204 TNFAIP1 TPM4 TRIOBP TUBB6 UACA UTRN VWA1 YES1 ZEB1

Column: CPR-58-e13743-s003.xlsx-Sheet1-Unnamed_12
Genes (14): ABCG2 COCH CRYBG1 MCAM MICAL2 MXRA7 PRKD3 QPCT SNAP25 SORBS2 SUSD5 TAOK3 TCF4 THSD7A

Column: CPR-58-e13743-s003.xlsx-Sheet1-Unnamed_13
Genes (9): B2M HLA-A HLA-B HLA-C HLA-E HLA-F HLA-G MICA MICB

Column: CPR-58-e13743-s003.xlsx-Sheet1-Unnamed_14
Genes (11): HLA-DMA HLA-DMB HLA-DOA HLA-DPA1 HLA-DPB1 HLA-DQA1 HLA-DQA2 HLA-DQB1 HLA-DRA HLA-DRB1 HLA-DRB5

Column: CPR-58-e13743-s003.xlsx-Sheet1-Unnamed_15
Genes (5): CCR7 IL7R LEF1 SELL TCF7

Column: CPR-58-e13743-s003.xlsx-Sheet1-Unnamed_16
Genes (25): BTLA CCR7 CD27 CD3E CD40LG CD47 CD69 CD8A CD8B CTLA4 EOMES FASLG GNLY GZMA GZMB HLA-DRA ICOS IFNG IL2RA LAG3 LAMP1 PRF1 TNFRSF18 TNFRSF4 TNFRSF9

Column: CPR-58-e13743-s003.xlsx-Sheet1-Unnamed_17
Genes (5): CTLA4 HAVCR2 LAG3 PDCD1 TIGIT

Column: CPR-58-e13743-s003.xlsx-Sheet1-Unnamed_18
Genes (8): CST7 GNLY GZMA GZMB IFNG NKG7 PRF1 TNFSF10

Column: CPR-58-e13743-s003.xlsx-Sheet1-Unnamed_19
Genes (14): CCR4 CTLA4 ENTPD1 FOXP3 HAVCR2 ICOS IKZF2 IKZF4 IL10RA IL2RA LAG3 PDCD1 TGFB1 TIGIT

Column: CPR-58-e13743-s003.xlsx-Sheet1-Unnamed_20
Genes (14): CD2 CD27 CD28 CD40LG CD44 CD48 CD84 ICOS SLAMF1 TNFRSF18 TNFRSF1B TNFRSF25 TNFRSF4 TNFRSF9

Column: CPR-58-e13743-s003.xlsx-Sheet1-Unnamed_21
Genes (8): ADAM8 CD70 CSF1 IL10RA IL21R IL2RB IL2RG IL32

Column: CPR-58-e13743-s003.xlsx-Sheet1-Unnamed_22
Genes (13): CCL3 CCL4 CCL5 CCR4 CCR5 CCR7 CXCL13 CXCL8 CXCR3 CXCR4 CXCR5 CXCR6 XCL1

Column: CPR-58-e13743-s003.xlsx-Sheet1-Unnamed_23
Genes (5): CD69 CXCR6 NR4A1 NR4A3 RUNX3

Column: CPR-58-e13743-s003.xlsx-Sheet1-Unnamed_24
Genes (62): ACSS1 ACSS2 ADH1A ADH1B ADH1C ADH4 ADH5 ADH6 ADH7 AKR1A1 ALDH1A3 ALDH1B1 ALDH2 ALDH3A1 ALDH3A2 ALDH3B1 ALDH3B2 ALDH7A1 ALDH9A1 ALDOA ALDOB ALDOC BPGM DLAT DLD ENO1 ENO2 ENO3 FBP1 FBP2 G6PC1 G6PC2 GALM GAPDH GCK GPI HK1 HK2 HK3 LDHA LDHAL6A LDHAL6B LDHB LDHC PCK1 PCK2 PDHA1 PDHA2 PDHB PFKL PFKM PFKP PGAM1 PGAM2 PGAM4 PGK1 PGK2 PGM1 PGM2 PKLR PKM TPI1

Column: CPR-58-e13743-s003.xlsx-Sheet1-Unnamed_25
Genes (200): ABCB7 ACAA1 ACAA2 ACADM ACADSB ACADVL ACAT1 ACO2 AFG3L2 AIFM1 ALAS1 ALDH6A1 ATP1B1 ATP5F1A ATP5F1B ATP5F1C ATP5F1D ATP5F1E ATP5MC1 ATP5MC2 ATP5MC3 ATP5ME ATP5MF ATP5MG ATP5PB ATP5PD ATP5PF ATP5PO ATP6AP1 ATP6V0B ATP6V0C ATP6V0E1 ATP6V1C1 ATP6V1D ATP6V1E1 ATP6V1F ATP6V1G1 ATP6V1H BAX BCKDHA BDH2 CASP7 COX10 COX11 COX15 COX17 COX4I1 COX5A COX5B COX6A1 COX6B1 COX6C COX7A2 COX7A2L COX7B COX7C COX8A COXFA4 CPT1A CS CYB5A CYB5R3 CYC1 CYCS DECR1 DLAT DLD DLST ECH1 ECHS1 ECI1 ETFA ETFB ETFDH FDX1 FH FXN GLUD1 GOT2 GPI GPX4 GRPEL1 HADHA HADHB HCCS HSD17B10 HSPA9 HTRA2 IDH1 IDH2 IDH3A IDH3B IDH3G IMMT ISCA1 ISCU LDHA LDHB LRPPRC MAOB MDH1 MDH2 MFN2 MGST3 MPC1 MRPL11 MRPL15 MRPL34 MRPL35 MRPS11 MRPS12 MRPS15 MRPS22 MRPS30 MTRF1 MTRR MTX2 NDUFA1 NDUFA2 NDUFA3 NDUFA5 NDUFA6 NDUFA7 NDUFA8 NDUFA9 NDUFAB1 NDUFB1 NDUFB2 NDUFB3 NDUFB4 NDUFB5 NDUFB6 NDUFB7 NDUFB8 NDUFC1 NDUFC2 NDUFS1 NDUFS2 NDUFS3 NDUFS4 NDUFS6 NDUFS7 NDUFS8 NDUFV1 NDUFV2 NNT NQO2 OAT OGDH OPA1 OXA1L PDHA1 PDHB PDHX PDK4 PDP1 PHB2 PHYH PMPCA POLR2F POR PRDX3 RETSAT RHOT1 RHOT2 SDHA SDHB SDHC SDHD SLC25A11 SLC25A12 SLC25A20 SLC25A3 SLC25A4 SLC25A5 SLC25A6 SUCLA2 SUCLG1 SUPV3L1 SURF1 TCIRG1 TIMM10 TIMM13 TIMM17A TIMM50 TIMM8B TIMM9 TOMM22 TOMM70 UQCR10 UQCR11 UQCRB UQCRC1 UQCRC2 UQCRFS1 UQCRH UQCRQ VDAC1 VDAC2 VDAC3

Column: CPR-58-e13743-s003.xlsx-Sheet1-Unnamed_26
Genes (69): ACACB ADIPOQ AGT AHSG ANGPT1 ANGPT2 ANGPTL3 ANGPTL4 ANGPTL6 AXIN1 BMP4 CCL2 CCL5 CCND1 CDK4 CEBPA CEBPB CEBPD CFD CRP CSF1 CTSD CTSS CXCL8 DKK1 DPP4 E2F1 ESM1 FABP4 FASN FGF1 FGF2 FGF21 FGF23 GCG GH1 GHRL GHSR HGF ICAM1 IGFBP1 IGFBP2 IGFBP3 IGFBP4 IGFBP6 IGFBP7 IL10 IL11 IL6 INS IRS2 KLF15 LCN2 LEP LGALS3 LIF LIPE LPL MIF MPO PPARG PPARGC1A RARRES2 RETN S100A12 SLC2A4 SREBF1 TNFRSF9 TNFSF13B

Column: CPR-58-e13743-s001.xlsx-Sheet1-Table_S6_Gene_signatures_identified_in_this_study
Genes (30): APOE C1QA C1QB C1QC CCL3 CCL3L1 CCL4 CCL4L2 CD55 CD81 CEBPD CST5 CTSD CXCL1 CXCL2 CXCL3 CXCL8 DNAJB1 DUSP1 FOS FOSB IER3 IGFBP2 IGFBP3 JUND NFKBIA S100A4 TNFAIP3 TSC22D3 ZFP36

Column: CPR-58-e13743-s001.xlsx-Sheet1-Unnamed_1
Genes (29): AKR1C1 AKR1C2 AKR1C3 AZGP1 CDKN2A EEF1A1 EEF1G FABP7 GPX2 H3-3A RPL13A RPL21 RPL27A RPL31 RPL4 RPL5 RPL7 RPLP0 RPS17 RPS20 RPS27 RPS6 S100A7 SCGB1A1 SCGB3A1 SFTPC STMN1 TUBB YBX1

Column: CPR-58-e13743-s001.xlsx-Sheet1-Unnamed_2
Genes (52): ANXA1 APOE ATF3 BTG2 C1QA CCL20 CCL3L1 CCL4L2 CD3D CD3E CD4 CD69 CD83 DNAJA1 DNAJB1 DNAJB4 DUSP1 DUSP2 EGR1 FOS FOSB GADD45B HSP90AA1 HSP90AB1 HSPA1A HSPA1B HSPA6 HSPA8 HSPD1 HSPE1 HSPH1 IER2 IER3 IFNG JUN JUNB JUND KDM6B KLF2 LMNA NFKBIA NR4A1 NR4A2 PPP1R15A RGCC SAT1 TNF TNFAIP3 TNFSF9 UBB UBE2S ZFP36

Column: CPR-58-e13743-s001.xlsx-Sheet1-Unnamed_3
Genes (8): CCR7 CD3D CD3E CD4 IL7R LEF1 SELL TCF7

Column: CPR-58-e13743-s008.xlsx-Sheet1-Table_S7_Differentially_expressed_genes_across_cell_clusters_of_endothelial_cells
Genes (1677): A2M AAMP ABCC4 ABHD17B ABHD17C ABI3BP ABL2 ABRACL ABT1 ACADS ACCS ACE ACKR1 ACKR2 ACKR3 ACOT7 ACTB ACTG1 ACTN1 ACTR3 ACVRL1 ADA ADAM10 ADAM15 ADAM19 ADAM9 ADAMTS1 ADAMTS5 ADAMTS7 ADAMTSL1 ADAMTSL2 ADD1 ADD3 ADGRF5 ADGRG1 ADGRG3 ADGRG6 ADGRL2 ADGRL4 ADH5 ADIPOR2 ADIRF ADM ADORA2A AEBP1 AFAP1L1 AGPAT1 AGRN AHNAK AIDA AIF1L AK2 AKAP12 AKIP1 AKIRIN1 AKR1A1 AKR1B1 AKR1C1 AKR1C2 AKR1C3 AKT1 AKTIP ALDH1A1 ALDH2 ALPL AMD1 ANAPC11 ANAPC4 ANGPT2 ANGPTL2 ANGPTL4 ANKRA2 ANKRD11 ANKRD28 ANP32A ANTXR2 ANXA1 ANXA2 ANXA3 ANXA4 ANXA5 AP1S2 AP2M1 AP2S1 APBB1 APCDD1 APLN APLNR APLP2 APOD APOL3 APP APRT AQP1 ARC AREG ARF4 ARGLU1 ARHGAP18 ARHGAP25 ARHGAP29 ARHGAP4 ARHGAP5 ARHGDIB ARHGEF7 ARID5A ARID5B ARL15 ARL4A ARL6IP1 ARL6IP5 ARLN ARPC2 ARPC3 ARPC5 ARPC5L ARRB2 ARRDC2 ARRDC3 ARSD ARSG ASAP1 ASGR1 ASNSD1 ASPH ASRGL1 ASS1 ATF3 ATF6 ATOX1 ATP13A3 ATP1A1 ATP2A2 ATP2A3 ATP5F1E ATP5IF1 ATP5MC3 ATP5MF ATP5MG ATP5PF ATP5PO ATP6V0B ATP6V0E1 ATP6V1F ATP6V1G1 ATP8A1 ATP8B1 ATP9A AZIN1 B2M B3GNT7 BAG3 BAIAP2 BARD1 BATF BAZ1A BCAM BCAP29 BCAP31 BCAR1 BCHE BCKDHB BCL10 BEX3 BEX4 BGN BHLHE40 BID BIN1 BLVRB BMPR2 BMX BNIP3 BORCS8 BRI3 BRK1 BST2 BTF3 BTG1 BTG2 BTNL9 BZW2 C12orf57 C18orf21 C19orf33 C1QC C1R C1S C1orf122 C1orf198 C1orf54 C2CD4B C6orf62 C7 C7orf25 CA2 CA4 CACYBP CALCRL CALD1 CALHM6 CALM1 CALML4 CALR CAMK1 CANX CAP1 CAPG CAPZA2 CAPZB CASC3 CASP4 CAV1 CAV2 CAVIN2 CAVIN3 CCDC102B CCDC167 CCDC3 CCDC59 CCDC68 CCDC69 CCDC80 CCDC85B CCDC90B CCL14 CCL18 CCL2 CCL21 CCL23 CCL3L1 CCL4 CCL4L2 CCN1 CCN2 CCN3 CCNG1 CCNI CCNY CCT2 CCZ1 CD109 CD151 CD163L1 CD276 CD34 CD36 CD40 CD47 CD55 CD59 CD74 CD83 CD9 CD93 CD99 CDA CDC37 CDC42EP2 CDC42EP3 CDC42EP5 CDC50A CDH13 CDH5 CDK2AP1 CDKN1A CDKN1C CDKN2C CEBPD CEP131 CERK CERS6 CFAP36 CFH CFL1 CFLAR CGNL1 CGRRF1 CHCHD2 CHD1 CHL1 CHMP2A CHORDC1 CHST1 CHST14 CHST15 CHSY1 CIAO2B CIRBP CISD1 CISD3 CLDN10 CLDN15 CLDN5 CLEC14A CLIC1 CLIC2 CLIC4 CLN3 CLTA CLU CMBL CMPK1 CNBD2 CNIH4 CNKSR3 CNN3 CNPY2 COA5 COL12A1 COL13A1 COL15A1 COL18A1 COL3A1 COL4A1 COL4A2 COL6A1 COLEC12 COLGALT1 COMMD1 COMMD7 COMP COPS8 COPZ1 COQ2 CORO1B CORO1C COTL1 COX20 COX5A COX5B COX6A1 COX6B1 COX6C COX7A2 COX7B COXFA4 CPD CPM CPQ CPSF2 CPSF6 CPXM2 CRACR2B CREB5 CREM CRIP1 CRIP2 CRK CSRNP1 CST3 CSTB CSTPP1 CTDSPL CTHRC1 CTNNAL1 CTNNB1 CTSC CTSD CTSL CTSS CUBN CWC22 CWC27 CX3CL1 CXCL12 CXCL2 CXCL8 CXCR4 CXXC5 CYB561 CYB5A CYBA CYP1B1 CYSTM1 CYYR1 DAD1 DAPK1 DAPK3 DBI DBNDD2 DCHS1 DCN DDIT4 DDX21 DDX3X DEFA3 DENND11 DEPP1 DEPTOR DFFA DGKD DHODH DHRS1 DHRS3 DHRS7B DHX30 DIAPH1 DIPK2B DISP1 DKK2 DKK3 DLL4 DMAC1 DMKN DMTN DNAJA1 DNAJB1 DNAJB14 DNAJB4 DNASE1L3 DNPH1 DOC2B DOCK5 DOCK8 DOCK9 DPP7 DPYSL3 DRAP1 DRC11 DSP DST DSTN DUSP1 DUSP23 DUSP6 DYNLL1 DYNLT1 DYSF EBF1 EBNA1BP2 EBP ECE1 ECH1 EDIL3 EDN1 EDNRB EEF1A1 EEF1B2 EEF1D EEF1G EEIG1 EFCAB14 EFEMP1 EFEMP2 EFNA1 EFNA5 EFNB1 EFNB2 EGFL7 EGFL8 EGR1 EGR3 EHBP1L1 EHD4 EID1 EIF1 EIF1AY EIF3E EIF3J EIF4A1 EIF4B EIF4E2 EIF4EBP1 EIF4G2 ELAPOR2 ELK3 ELN ELOB ELOC ELOF1 EMILIN1 EMP1 EMP2 ENG ENPP2 ENTPD1 ENTREP1 EPAS1 EPB41L2 EPB41L3 EPHA4 EPM2AIP1 EPS15L1 EPS8 EPSTI1 ERG28 ERH ERI3 ERICH1 ERO1A ESAM ESM1 ETS1 ETS2 EVA1C EVL EXOC3L1 EXOC6 EXT2 F11R F2R F2RL3 F8 FABP4 FABP5 FAHD2B FAM107A FAM107B FAM110B FAM110D FAM162B FAM174B FAM234A FAM3C FAM43A FAM89A FAP FAU FBH1 FBLIM1 FBLN2 FBLN5 FBLN7 FBN1 FBXO7 FCN3 FDX1 FEM1C FEZ1 FHIT FHL1 FHL2 FHL3 FIBP FILIP1 FILIP1L FJX1 FKBP11 FKBP1A FKBP2 FKBP4 FLNA FLNB FLT1 FLT4 FN1 FNBP1 FNDC4 FNIP2 FOLH1 FOS FOSB FOXC1 FOXF1 FRMD6 FSCN1 FTH1 FUNDC2 FURIN FUT8 FXYD6 FYN GABARAP GABARAPL1 GABARAPL2 GABRD GADD45A GADD45G GADD45GIP1 GALK1 GALNT18 GALT GAS2L1 GATA2 GATA6 GBP4 GDF15 GFOD1 GFUS GGA1 GGT7 GJA1 GJA4 GJA5 GLIPR2 GLT8D2 GLUL GMDS GMFG GMNN GNAI2 GNAS GNG10 GNG11 GNG12 GNG2 GNG5 GNPTAB GOLGA8A GOLPH3 GPIHBP1 GPR146 GPRIN3 GPX3 GPX4 GRAMD1A GRAMD2B GRAP GRB10 GRPEL2 GSDMD GSN GSTA4 GSTM3 GSTP1 GTF2H2C GUCY1A1 GUK1 GUSB GYPC H1-10 H2AC6 H2AZ1 H3-3A H3-3B H4C3 HAPLN3 HBA1 HBA2 HBB HBEGF HDAC1 HDGF HEBP1 HEBP2 HECW2 HEG1 HERPUD1 HES1 HES4 HEY1 HIF3A HIPK2 HK1 HLA-A HLA-B HLA-C HLA-DMA HLA-DPA1 HLA-DPB1 HLA-DQA1 HLA-DQB1 HLA-DRA HLA-DRB1 HLA-DRB5 HLA-E HLA-F HLX HMGB1 HMGB2 HMGN2 HMOX2 HNRNPA1 HNRNPC HNRNPU HOMER3 HOXA5 HPCAL1 HPGD HPS1 HPSE HS6ST1 HSBP1 HSD17B12 HSD3B7 HSP90AA1 HSP90AB1 HSPA1A HSPA1B HSPA5 HSPA6 HSPA8 HSPB1 HSPD1 HSPE1 HSPG2 HSPH1 HTRA1 HYAL2 ICAM1 ICAM2 ICAM4 ID1 ID3 IDH2 IDO1 IER2 IER3 IER3IP1 IER5 IER5L IFI27 IFI27L2 IFI44 IFI6 IFITM1 IFITM2 IFITM3 IFNGR1 IFRD1 IFRD2 IGF1 IGFBP2 IGFBP3 IGFBP5 IGFBP7 IGSF3 IL11RA IL1R1 IL27RA IL32 IL33 IL33R IL3RA IL7 IL7R IMMP2L IMPDH1 INHBB INPP1 INPP5K INSIG1 INSIG2 INSR IPO7 IQSEC3 ISG15 ISG20 ITGA1 ITGA5 ITGA8 ITGA9 ITGAV ITGB1 ITM2A ITM2B ITM2C ITPR1 ITPRIPL2 ITSN2 IVNS1ABP JAG1 JAG2 JAK1 JAM2 JMJD1C JPT1 JUN JUNB JUND JUP KBTBD11 KCNE3 KCNJ2 KCNN3 KCNQ1 KCTD12 KCTD17 KDELR2 KDM6B KDR KIF3B KIF3C KLF2 KLF4 KLF6 KLHDC8B KNOP1 KRT10 KRT18 LAMA4 LAMB1 LAMC1 LAMP1 LAMTOR5 LAP3 LAPTM4A LAPTM5 LARS1 LAYN LBH LCN6 LDHA LDHB LDLR LEF1 LEPR LEPROT LETMD1 LGALS1 LGALS3 LGALS3BP LGMN LHX6 LIFR LIMA1 LIMCH1 LIMD2 LIMS1 LMCD1 LMNA LOX LOXL2 LPCAT2 LPL LPP LRRC1 LRRC32 LRRC61 LRRC75A LSM1 LSM7 LSR LTBP1 LTBP4 LTC4S LXN LY96 LYAR LYN MAF MAFF MAGED2 MAGEH1 MAGI1 MALL MAN1A1 MAOA MAP1B MAP1LC3B MAP1S MAP2K2 MAP3K6 MAP3K8 MAP4 MAP4K4 MAP7D3 MARCKS MARCKSL1 MARK3 MAST4 MATN2 MBD2 MBNL1 MCAM MCL1 MCM3 MCRS1 MCTP1 MCTS1 MDFIC MDK MDM2 MEA1 MEAF6 MECOM MEDAG MEF2C MEGF6 MEIS2 MEOX1 MET METTL9 MFAP2 MGLL MGP MGST2 MGST3 MIDN MIF MIIP MKNK2 MKRN2 MLEC MMP14 MMP15 MMP2 MMP28 MMRN1 MMRN2 MPDU1 MPST MPZL1 MPZL2 MRC1 MRPL14 MRPL17 MRPL18 MRPL33 MRPL41 MRPS18A MRPS28 MRPS6 MSANTD3 MSX1 MT-ATP8 MT-ND2 MT-ND4L MT-ND5 MT1A MT1E MT1M MT1X MT2A MTHFS MTPN MTRF1L MTSS1 MTUS1 MX1 MXD1 MYC MYCBP2 MYCT1 MYDGF MYH10 MYL12A MYL12B MYL5 MYL6 MYL6B MYLIP MYO10 MYO1B MYOF MZT1 N4BP2L2 N4BP3 NAA38 NACA NACC2 NAMPT NAV1 NAXE NBDY NBL1 NCKAP5L NCOA7 NCOR1 NDRG1 NDRG2 NDRG4 NDST1 NDUFA11 NDUFA12 NDUFA13 NDUFAF2 NDUFB10 NDUFC2 NDUFS3 NDUFS5 NDUFS7 NECTIN3 NEDD9 NEK7 NET1 NETO2 NFIB NFIL3 NFKBIA NFKBIZ NGRN NHERF2 NHSL2 NIBAN1 NICOL1 NID1 NID2 NINJ1 NINL NME2 NME4 NNMT NOMO1 NOP10 NOP53 NOSTRIN NOTCH1 NOTCH4 NPM1 NPR3 NPTN NPTX2 NR1D2 NR1H3 NR2F1 NR2F2 NR4A1 NR4A2 NRARP NREP NRGN NRN1 NRP1 NRP2 NSA2 NT5C NUAK1 NUDT14 NUDT4 NUFIP2 NUPR1 NXN OAF OAS1 OAT OAZ2 OCEL1 OCIAD2 OCLN OLFM1 ORAI1 ORMDL1 OTULINL P2RX4 P2RY1 P2RY6 PABPC1 PAK4 PALLD PALM PALM2AKAP2 PALMD PAPSS1 PAPSS2 PARD6G PARK7 PASK PCBP2 PCDH12 PCGF2 PCID2 PCMTD1 PCSK5 PDCD4 PDE2A PDGFB PDIA4 PDLIM3 PDLIM5 PDPN PDZD2 PEBP1 PECAM1 PELI1 PEMT PEPD PERP PFDN2 PFN1 PGAP4 PGF PGK1 PGM1 PGM5 PGRMC2 PHLDA1 PHLDA2 PIEZO2 PIK3C2B PIK3R3 PIM3 PINK1 PIP4K2A PKHD1L1 PKIG PLA2R1 PLAAT4 PLAC9 PLAU PLCE1 PLCG2 PLEKHA4 PLIN5 PLK2 PLK3 PLLP PLOD1 PLPP1 PLS3 PLSCR1 PLSCR4 PLVAP PLXND1 PMAIP1 PMEPA1 PNP PNRC1 PODXL POGLUT1 POLR2I POLR2J POLR3GL POMP POSTN PPA1 PPARGC1B PPFIBP1 PPIA PPIB PPM1D PPP1CA PPP1CB PPP1R14A PPP1R14B PPP1R15A PPP1R15B PPP1R2 PPP2R5C PPT2 PRCP PRDX5 PRELID1 PREX1 PREX2 PRKAR1A PRKD2 PRKDC PRKG1 PRKX PROCR PROX1 PRPF38A PRR5 PRUNE2 PRX PRXL2A PSIP1 PSMA1 PSMA4 PSMA7 PSMB1 PSMB3 PSMB5 PSMB6 PSMC5 PSMD6 PSMD8 PTBP3 PTGDS PTGES3 PTMS PTP4A3 PTPA PTPN18 PTPN9 PTPRB PTPRE PTPRM PTTG1IP PTX3 PUDP PXDN PXK QPCT QSOX1 RAB11A RAB11FIP1 RAB31 RAB3C RAB5C RABAC1 RABGAP1 RABL2A RACK1 RALB RALGAPB RAMP2 RAMP3 RAN RAPGEF1 RAPGEF4 RARRES2 RASD1 RASGRP3 RASSF2 RB1CC1 RBBP6 RBM22 RBP1 RBP7 RCAN1 RCN2 RCN3 RCSD1 RDX REEP1 RELL1 REPIN1 REX1BD REXO2 RFK RFLNB RGCC RGL1 RGS16 RGS17 RGS2 RGS3 RHBDD2 RHEB RHOB RHOC RHOU RILPL2 RING1 RLIM RNASE1 RNASE4 RNASEK RND1 RNF144B ROBO4 ROGDI RORA RPL10 RPL10A RPL11 RPL12 RPL13 RPL13A RPL14 RPL15 RPL17 RPL18 RPL18A RPL19 RPL21 RPL22 RPL22L1 RPL23 RPL23A RPL24 RPL26 RPL28 RPL29 RPL3 RPL30 RPL32 RPL34 RPL35 RPL35A RPL36 RPL36A RPL37 RPL37A RPL38 RPL39 RPL4 RPL41 RPL5 RPL6 RPL7 RPL7A RPL8 RPL9 RPLP0 RPLP1 RPP40 RPS10 RPS11 RPS12 RPS13 RPS14 RPS15 RPS15A RPS16 RPS18 RPS19 RPS2 RPS21 RPS23 RPS24 RPS25 RPS26 RPS27 RPS27A RPS28 RPS29 RPS3 RPS3A RPS4X RPS5 RPS6 RPS6KA3 RPS7 RPS8 RPS9 RPSA RPUSD3 RRAGA RSL1D1 RSL24D1 RTN4 RTTN S100A10 S100A11 S100A16 S100A4 S100A8 S100A9 S1PR1 SAT1 SAT2 SCAMP3 SCAND1 SCARB1 SCGB3A1 SCIN SCN3B SCN9A SCRN2 SDC3 SDCBP SDF4 SEC14L1 SEC14L2 SEC61B SECISBP2L SELE SELENOH SELENOM SELENON SELENOP SELENOW SELL SELP SEM1 SEMA3A SEMA3G SEMA6A SEPHS1 SEPHS2 SEPTIN11 SEPTIN7 SEPTIN9 SERF2 SERINC2 SERPINB6 SERPINE2 SERPING1 SERPINH1 SERPINI1 SETBP1 SETD4 SFXN1 SFXN3 SGCE SGSM2 SH3BGRL3 SH3GL1 SH3GLB1 SHE SHKBP1 SIPA1 SIPA1L2 SIRPA SKP1 SLC12A2 SLC1A4 SLC20A1 SLC24A1 SLC25A3 SLC25A39 SLC25A6 SLC26A2 SLC2A3 SLC33A2 SLC35A2 SLC35B3 SLC38A1 SLC40A1 SLC43A3 SLC45A3 SLC45A4 SLC46A3 SLC4A7 SLC52A3 SLC6A6 SLC9A1 SLC9A9 SLCO2A1 SLCO2B1 SLCO4A1 SMAD1 SMAD7 SMAGP SMARCA2 SMCO4 SMIM26 SMS SMTN SMYD2 SNAP23 SNCA SNCG SNRPB SNRPD2 SNTB2 SNU13 SNX3 SOCS2 SOCS3 SOD2 SORBS2 SOS1 SOX11 SOX17 SOX18 SOX4 SP3 SPARC SPARCL1 SPCS1 SPCS2 SPHK1 SPINT2 SPNS2 SPOCK2 SPOP SPP1 SPR SPRY1 SPRY4 SPSB1 SRGAP3 SRGN SRI SRP14 SRP72 SRPK2 SRPX SRSF7 SSBP2 SSR2 SSR4 SSTR1 ST3GAL6 ST8SIA1 STAP2 STARD3 STARD3NL STAT1 STAU2 STC1 STC2 STK16 STMN1 STMP1 STOM STON2 STRAP STX12 STXBP6 SUB1 SULF1 SULF2 SULT1B1 SUMF1 SUMO1 SWAP70 SYNE2 SYNGR2 SYNJ2 SYNPO SYT11 TAB2 TACC1 TAF10 TAGLN TAGLN2 TAMALIN TANC2 TAPBPL TAX1BP1 TAX1BP3 TBC1D1 TBCA TBPL1 TBX1 TC2N TCEA2 TCEAL8 TCEAL9 TCF4 TCIM TCN2 TES TESC TEX264 TFF3 TFPI TFPT TGFB1 TGM2 THBD THBS1 THEM6 THEMIS2 THOC2 THSD7A THY1 THYN1 TIE1 TIMCC TIMP1 TIMP2 TIMP3 TINAGL1 TIPE1 TKT TLE1 TLE5 TM2D2 TM4SF1 TM4SF18 TM6SF1 TM7SF3 TM9SF1 TMA7 TMBIM1 TMC6 TMED1 TMED3 TMEM100 TMEM120A TMEM132A TMEM181 TMEM192 TMEM204 TMEM205 TMEM219 TMEM233 TMEM237 TMEM248 TMEM37 TMEM43 TMEM98 TMSB10 TMSB4X TMT1A TNFAIP3 TNFRSF10B TNFRSF1B TNFRSF4 TNFSF10 TOMM20 TOMM6 TOX2 TP53I11 TP53I3 TP53INP2 TPBG TPD52L2 TPM1 TPM3 TPM4 TPT1 TRA2B TRAF3IP2 TRAPPC4 TRIB1 TRIM25 TRIQK TSC22D1 TSC22D2 TSC22D3 TSEN34 TSHZ2 TSPAN13 TSPAN15 TSPAN2 TSPAN4 TSPAN5 TSPAN7 TSPO TUBA1A TUBB TUBB4B TUBG2 TUSC3 TXN TXNDC15 TXNDC17 TXNIP TXNL4B TYROBP UBA3 UBA52 UBC UBE2D2 UBE2E2 UBE2J1 UBE2L3 UBE2L6 UBE2M UBE2V1 UBTD1 UBTF UBXN4 UGCG UGP2 UNC5B UPP1 UQCR11 UQCRQ UROD USHBP1 USP53 UTRN UXS1 VAMP5 VAMP7 VAMP8 VASH1 VASP VCAM1 VCAN VCP VDAC2 VEGFB VEGFC VIM VIPR1 VMP1 VPS35L VSIR VSTM4 VWA1 VWF WARS1 WASF2 WBP1L WDR25 WDR45B WDR83 WFS1 WIPI1 WLS WNK1 XBP1 YBX1 YBX3 YES1 YIF1A YPEL2 YWHAB YWHAH YWHAQ ZBTB16 ZCCHC9 ZDHHC21 ZDHHC9 ZFAND2A ZFAND2B ZFAND6 ZFP36 ZFP36L1 ZFP36L2 ZNF350 ZNF385D ZNF428 ZNF467 ZNF580 ZNF706 ZNRD2

Column: CPR-58-e13743-s004.xlsx-cancercells-ECs-Unnamed_2
Genes (114): ADGRE5 ADM AGRN ANGPT2 ANGPTL2 ANGPTL4 APLN APP AREG BMP6 BMP7 CCL14 CCL18 CCL2 CCL5 CD1D CD34 CD46 CD99 CDH1 CDH5 CLDN11 COL1A1 COL1A2 COL2A1 COL4A1 COL4A2 COL4A4 COL6A1 COL6A2 COMP CTF1 CXCL1 CXCL10 CXCL12 CXCL2 CXCL3 CXCL8 DLL1 DLL4 DSC2 EDN1 EFNA1 EFNA3 EFNA4 EFNA5 EFNB1 EFNB2 ENTPD1 ESAM F11R FGF2 FN1 GAS6 GDF15 GRN HBEGF HLA-E HSPG2 IGF2 IL6 JAG1 JAG2 JAM2 JAM3 LAMA4 LAMA5 LAMB1 LAMB2 LAMB3 LAMC1 LAMC2 LGALS9 MDK MIF MPZL1 NAMPT NECTIN3 OCLN PECAM1 PGF POSTN PTN PTPRC PTPRM SELE SELL SEMA3B SEMA3C SEMA3E SEMA3F SEMA3G SEMA4A SEMA4C SEMA6A SEMA6B SEMA7A SPP1 TGFB1 TGFB2 TGFB3 THBS1 THY1 TNFSF10 TNFSF12 TNXB VEGFA VEGFB VEGFC VWF WNT2B WNT3 WNT5A WNT5B

Column: CPR-58-e13743-s004.xlsx-cancercells-ECs-Unnamed_3
Genes (81): ACKR1 ACKR2 ACKR3 ADORA2A APLNR CALCRL CD34 CD36 CD44 CD47 CD55 CD74 CD99 CD99L2 CDH1 CDH5 CEACAM5 CLDN11 CXCR4 DAG1 DSG2 EDNRB EGFR EPHA2 EPHA4 EPHB4 ESAM F11R FGFR1 FGFR2 FGFR3 FGFR4 FLT1 FLT4 FZD1 FZD10 FZD2 FZD4 FZD6 GLG1 IGF1R IGF2R INSR JAG1 JAM2 JAM3 KDR KLRC1 KLRG1 LRP1 MCAM MERTK MPZL1 MRC1 NECTIN2 NOTCH1 NOTCH2 NOTCH3 NOTCH4 NUCLEOLIN OCLN PECAM1 PLXNA2 PLXNB2 PLXND1 PODXL PTPRC PTPRM PVR SDC1 SDC2 SDC3 SDC4 SELP SORT1 TEK TGFBR2 TLR4 TNFRSF10A TNFRSF12A VCAM1

Column: CPR-58-e13743-s004.xlsx-cancercells-ECs-Unnamed_6
Genes (39): ADGRE5 AGRN APP CALCR CD34 CD46 CD99 CDH1 CDH5 CHDH CRYGC EGF ENTPD1 ESAM F11R FN1 GRN IGF1 IL6 LIFR MIF MPZ NAMPT OCLN PECAM1 PTN PTPRC PTPRM RNASE2 SELE SELL SEMA3F SPP1 THBS1 THY1 TNFSF10 TNFSF12 VEGFA VWF

Column: CPR-58-e13743-s004.xlsx-cancercells-Tcells-Unnamed_2
Genes (88): ADGRE5 AGRN ALCAM ANGPTL4 APP AREG BAG6 C3 CCL20 CCL4 CCL5 CD46 CD48 CD6 CD69 CD8A CD96 CD99 CDH1 CLDN11 CLEC2B CLEC2D COL1A1 COL1A2 COL4A4 COL6A1 COL6A2 CXCL10 CXCL16 DSC2 F11R FN1 GDF15 GRN GZMA HLA-A HLA-B HLA-C HLA-DMA HLA-DPA1 HLA-DPB1 HLA-DQA1 HLA-DQB1 HLA-DRA HLA-DRB1 HLA-DRB5 HLA-E HLA-F HSPG2 ICAM1 ICAM2 IFNG IL16 IL1B ITGB2 JAG1 LAMA5 LAMB2 LAMB3 LAMC1 LAMC2 LCK LGALS9 MDK MIF MPZL1 NAMPT NECTIN2 NECTIN3 OCLN PTN PTPRM PVR SELPLG SEMA3B SEMA3C SEMA3E SEMA4D SPP1 TGFB1 THBS1 TIGIT TNF TNFSF14 TNFSF9 WNT3 WNT5A WNT5B

Column: CPR-58-e13743-s004.xlsx-cancercells-Tcells-Unnamed_3
Genes (69): ALCAM C3AR1 CCR1 CCR4 CCR5 CCR6 CD226 CD244 CD4 CD44 CD47 CD55 CD6 CD74 CD8A CD8B CD99 CDH1 CEACAM5 CLDN11 CXCR3 CXCR6 DAG1 DSG2 EGFR F11R F2R FZD1 FZD2 FZD6 HAVCR2 ICAM1 ICAM2 IL1R2 INSR ITGAL JAG1 KLRB1 KLRC1 KLRC2 KLRG1 KLRK1 LRP1 LTBR MPZL1 NCR3 NECTIN2 NOTCH2 NUCLEOLIN OCLN PARD3 PLXNB2 PLXND1 PTPRC PTPRM PVR SDC1 SDC2 SDC4 SELL SORT1 SPN TGFBR2 TIGIT TNFRSF14 TNFRSF1A TNFRSF1B TNFRSF9 VCAM1

Column: CPR-58-e13743-s004.xlsx-cancercells-Tcells-Unnamed_6
Genes (35): ADGRE5 AGRN ALCAM APP CD46 CD48 CD6 CD96 CD99 CDH1 CHDH CRYGC EGF F11R FN1 GRN IL16 IL1A ITGB2 LCK MIF MPZ NAMPT OCLN PTN PTPRM PVR SELPLG SEMA3F SPP1 THBS1 TIGIT TNF TNFRSF9 TNFSF14

Column: CPR-58-e13743-s004.xlsx-ECs-Tcells-Unnamed_2
Genes (146): ADGRE5 ADM AGRN ALCAM ANGPT2 ANGPTL2 ANGPTL4 APLN APP BAG6 BMP6 BMP7 BTLA CADM1 CCL14 CCL18 CCL2 CCL20 CCL23 CCL3 CCL3L1 CCL4 CCL5 CD226 CD34 CD40LG CD46 CD48 CD6 CD69 CD70 CD96 CD99 CDH5 CLEC2B CLEC2D COL1A1 COL1A2 COL2A1 COL4A1 COL4A2 COL6A1 COL6A2 COL9A2 COMP CX3CL1 CXCL1 CXCL12 CXCL13 CXCL2 CXCL3 CXCL8 DLL1 DLL4 EDN1 EFNA1 EFNA5 EFNB1 EFNB2 ENTPD1 ESAM F11R FASLG FGF2 FN1 GAS6 GRN GZMA HLA-A HLA-B HLA-C HLA-DMA HLA-DMB HLA-DPA1 HLA-DPB1 HLA-DQA1 HLA-DQB1 HLA-DRA HLA-DRB1 HLA-DRB5 HLA-E HLA-F HSPG2 ICAM1 ICAM2 IFNG IGF2 IL16 IL1B ITGB2 JAG1 JAG2 JAM2 JAM3 LAMA4 LAMA5 LAMB1 LAMB2 LAMB3 LAMC1 LCK LGALS9 LTA MDK MIF MPZL1 NAMPT NECTIN1 NECTIN2 OCLN PECAM1 PGF POSTN PTPRC PTPRM PVR SELE SELL SELPLG SEMA3C SEMA3F SEMA3G SEMA4A SEMA4C SEMA4D SEMA6A SEMA6B SEMA7A SPP1 TGFB1 TGFB3 THBS1 THY1 TIGIT TNF TNFSF10 TNFSF12 TNFSF14 TNFSF4 TNFSF9 TNXB VEGFA VEGFB VEGFC VWF WNT2B

Column: CPR-58-e13743-s004.xlsx-ECs-Tcells-Unnamed_3
Genes (103): ACKR1 ACKR2 ACKR3 ADORA2A ALCAM APLNR CADM1 CALCRL CCR1 CCR4 CCR5 CCR6 CD226 CD244 CD27 CD34 CD36 CD4 CD40 CD44 CD47 CD55 CD6 CD74 CD8A CD8B CD96 CD99 CD99L2 CDH5 CX3CR1 CXCR3 CXCR4 DAG1 EDNRB EPHA2 EPHA4 EPHB4 ESAM F11R F2R F2RL3 FAS FGFR1 FGFR4 FLT1 FLT4 GLG1 HAVCR2 ICAM1 ICAM2 IGF1R IGF2R IL1R2 INSR ITGAL JAG1 JAM2 JAM3 KDR KIR3DL2 KLRB1 KLRC1 KLRC2 KLRK1 LTBR MERTK MPZL1 MRC1 NCR3 NECTIN1 NECTIN2 NECTIN3 NOTCH1 NOTCH4 NUCLEOLIN OCLN PECAM1 PLXNA2 PLXNB2 PLXND1 PODXL PTPRC PTPRM PVR SDC3 SDC4 SELE SELL SELP SORT1 SPN TEK TIGIT TLR4 TNFRSF10A TNFRSF12A TNFRSF14 TNFRSF1A TNFRSF1B TNFRSF4 TNFRSF9 VCAM1

Column: CPR-58-e13743-s004.xlsx-ECs-Tcells-Unnamed_6
Genes (54): ADGRE5 AGRN ALCAM APP BTLA CALCR CD226 CD34 CD40 CD46 CD48 CD6 CD70 CD96 CD99 CDH5 CRYGC ENTPD1 ESAM F11R FASLG FN1 GRN IGF1 IL16 IL1A ITGB2 LCK LTA MIF MPZ NAMPT OCLN PECAM1 PTPRC PTPRM PVR RNASE2 SELE SELL SELPLG SEMA3F SPP1 THBS1 THY1 TIGIT TNF TNFRSF4 TNFRSF9 TNFSF10 TNFSF12 TNFSF14 VEGFA VWF
